Paper: PMC11228280
Gene lists read by software from the paper's tables and supplementary files (Rummagene). Names were converted to human gene symbols, whatever the organism studied; row order is not kept.

Column: main.nxml-Table_1-Biomarker; mmc2.xlsx-S9J_all_valid_Biomakrkers-Biomarker
Genes (19): CYP3A5, PHF2, ABI3BP, IQANK1, CNTNAP2, PDE4D, TACC3, BUB3, GPC5, ROBO2, RBM25, TP53BP1, DHCR24, PTPRD, RPL36A, MMP28, ZNF217, GNPNAT1, CD22

Column: mmc2.xlsx-S9B_OV_Biomarkers-Biomarker
Genes (21): PDGFA, LACTB2, XPO4, GGA2, PCDHB9, RBM25, RAB24, CPLANE1, RSAD1, TNFRSF12A, AP5Z1, ZNF217, TUBGCP5, PDLIM5, R3HCC1L, LPAR6, RIOX2, NEU4, ANTXR2, PDAP1, SERPINF1

Column: mmc2.xlsx-S9C_BRCA_Biomarkers-Biomarker
Genes (46): BUB3, DDI2, ATF1, RTN2, LYSET, CFB, ZBED11, TERF1, GMNN, CD22, TRAK2, GNPNAT1, PLEKHF2, GUCY1A2, OAZ3, UBL3, LPIN3, PHF2, ZDHHC14, NUDT22, LAPTM4A, ERICH2, MTMR9, SEC24A, RAP1GDS1, MRPS24, WFS1, MINDY2, SPATS2, RABGAP1L, ARHGEF17, IQANK1, RNF7, DNAJC24, TDRD1, EBAG9, TAF8, IGFALS, DNASE1L1, AK5, PHTF2, P2RX4, NFXL1, ZFC3H1, CEP126, DHCR24

Column: mmc2.xlsx-S9E_ESAD_Biomarkers-Biomarker
Genes (6): ZNF507, ABI3BP, SERPINB7, ANKRD27, FBLN1, SP100

Column: mmc2.xlsx-S9F_MALY_Biomarkers-Biomarker
Genes (27): GRID2, OPCML, DPP10, LINGO2, PRKG1, RBFOX1, CHRM3, KCNC2, PTPRD, NRG3, CNTN4, ROBO2, DGKB, RBMS3, TENM2, USH2A, CTNNA3, PCDH15, PTPRG, PDE1C, RIMS3, SEMA6D, ADGRL3, CNTNAP5, CSMD1, SYT1, ENOX1

Column: mmc2.xlsx-S9G_PACA_Biomarkers-Biomarker
Genes (37): CHLSN, PDCD6IP, NOL8, SYK, OLFML1, JOSD2, SCD5, SLC25A16, MMP28, CYP3A5, ZNF92, SLC19A1, EPHB6, FGFBP1, DHDDS, RNF157, CNPPD1, PPP1R9A, PRMT6, TAMALIN, ABTB2, PIEZO2, TP53BP1, CAPN13, AKR1C3, PKP4, ARSA, MFHAS1, RCAN3, NDUFA2, STX17, SGK2, MAGI1, POC1B, PSMD8, TMSB4X, LGALS3BP

Column: mmc2.xlsx-S9H_PAEN_Biomarkers-Biomarker
Genes (10): SLC25A21, ROBO2, GPC5, ABCA13, RYR3, IMMP2L, CNTNAP2, RBFOX1, TYW1B, PDE4D

Column: mmc2.xlsx-S9I_RECA_Biomarkers-Biomarker; mmc2.xlsx-S9I_RECA_Biomarkers-Ensemble_ID
Genes (8): FAM228B, CCDC88C, RPL36A, TACC3, MRPL55, LRRC23, DNAJC17, HOXA9
